Paper: PMC12198741
Gene lists read by software from the paper's tables and supplementary files (Rummagene). Names were converted to human gene symbols, whatever the organism studied; row order is not kept.

Column: BCN-15-617.nxml-Table_1-Gene
Genes (6): IL31RA, MMP13, MMP3, RAMP2, RAMP3, SOX9
